Paper: PMC12059673
Gene lists read by software from the paper's tables and supplementary files (Rummagene). Names were converted to human gene symbols, whatever the organism studied; row order is not kept.

Column: main.nxml-Table_1-Genes
Genes (10): IFNA14 AQP3 ACADSB ACSF2 GAPDH AQP5 IFNA7 MIOX TTPA DPEP1

Column: mmc2.xlsx-mRNA_venn-Down_mRNA_in_KIRC
Genes (369): SCN7A CEACAM7 RASL11B AVPR2 PLPPR1 SLC9A2 PRRG2 CNKSR1 SH3GL3 SLC26A4 SLC5A7 TFAP2A PHF21B CDH3 HCRTR2 FOXN1 EPCAM EMX1 AFP EFHD1 SERPINA4 CDH19 CIMIP1 SLC4A8 ERMP1 DACH2 SLITRK3 ANK2 CNTN1 RHBG SLC9A3 IYD MAL2 G6PC1 HTR3B PAGE4 ATP10B CGNL1 GRHL2 RDH12 LGR5 CHL1 CPA1 SORD MYO3B ATP6V1B1 SLC12A3 CRISP2 ABCG8 MIOX BICDL1 ILDR1 CDH9 SYT1 GATA5 PLG PCSK2 IL33R TAC1 ESRRB TMEM61 PCK2 NT5C1A TRPV5 CLIC5 CLEC4M DPEP1 AKAP3 MYF6 OLFM4 LMX1B CDH18 ECRG4 DNMT3L RBBP8NL GPC3 PRDM7 TJP3 DPT PRSS35 MYBPH DTX1 TUBB2B CACNA1S NPHS2 GATA3 C7 CHRNA4 GPR50 FAM222A FLRT1 AGMAT RIPPLY1 PLCL1 DDX25 SLC7A8 PROZ FAM217A NMUR2 AQP6 ZPBP SLC4A11 CALB1 SPATA16 PSKH2 CBLN2 PPP1R1A RDH8 TFCP2L1 ELF5 ADAMTS16 GADL1 SLC7A4 CYFIP2 ITGB6 PPP1R1B RNF43 PLP1 SEMG1 EYA4 TBL1Y SPTB SEMA6D ANXA3 TSPAN8 DLX3 HOXB8 CRHBP PCK1 MAPK4 NOS1 USP44 HAO2 KCNQ2 SSC4D EPB41L4B IRS4 AMELY PNMT PRKAR2B CALCA PLAAT2 SYT7 BMP7 KIRREL2 SLC52A3 CASZ1 GMPR IL11 CCNP BSPRY AIF1L MOXD1 SLC22A7 SLC7A14 MAN1C1 TAGLN3 CRB2 KIAA1549L RIMBP2 CLUL1 SHBG MPPED2 IGSF11 LMO3 GPR12 WNT8B GUCA1C ANGPTL1 ALDH6A1 EGF APOH CKM TYRP1 PDGFRA EHF SLC12A1 XPNPEP2 GCM1 AGR2 ASS1 F11 CACNA2D2 ARMH4 PLAU WNK4 TREH COL4A4 PMP2 ST6GAL1 SCN2A FOXC1 FMO5 FSHB REEP6 TTC29 HRG DAO DPP6 ALDH3B2 WSCD2 ABHD17C TRPM6 FGF9 RAB25 NUDT10 MYH7 NTRK2 KCNJ13 FNDC11 LGSN CASR CYP27B1 SULT2B1 TNNT2 EPHA5 FBXO2 PLEKHB1 FGF1 GABRP UPP2 HOXB6 TCF21 CLDN16 TTPA ASB15 CHGA GJA8 FGF4 SLC4A1 HOXB1 GPM6B TYRO3 SCGB2A1 PROX1 RAP1GAP ROS1 ATP6V1C2 GGACT PRDM16 COL9A2 NKX6-2 TFAP2B KCNK10 KLHL13 CLDN10 GPAT3 PRSS22 PADI2 MT1G HAO1 SLC25A47 FSTL4 SLCO1A2 UNC13C ATP12A TNNC1 SIX4 SORCS1 ADAMTS19 MYF5 HPCAL4 NXPH2 VGLL1 SUSD4 SFRP1 FAM171A1 GALNT3 PTGER3 CTSV PTPRQ TOX3 LZTS3 ODAM AMPH SLC2A12 STRA6 SLC5A2 TNS4 CST11 NEXMIF POU2F3 CR2 ATP2B3 B4GALNT3 IL19 EPN3 SLC22A8 CGN RBP2 HSPA2 HECW1 ASB10 SLC4A9 VTCN1 SEMG2 PIK3C2G NKD1 AP1M2 AKAP4 CCDC181 ACKR2 PLA2G3 SLC14A2 PSAT1 DEFB127 CORO2B CYP1A1 INSRR FGF10 SLC34A1 BPI SLC13A2 GJA3 MRO SH3GL2 RPS6KA6 DUSP26 KHDRBS2 PDX1 FGFBP1 NR1I3 CLDN11 CAMK2A SIM1 SACK1E ACP3 SLC6A4 GRIK5 CER1 BMPR1B SLC28A2 HMGCS2 ALDOB OLFM3 SCNN1A DUSP9 KNG1 RASD1 CHGB MECOM GSTM3 PDE1A SLC14A1 ATP6V0A4 FOXJ1 NRK DCN SCN2B HS6ST1 PAPPA2 ESRP1 AFM RBFOX1 OVOL2 CWH43 PLCZ1 TRPM5 MYLK3 FOLR3 NR0B2 TFAP2C PAK6 CPNE6 TMPRSS4 COBLL1 GABRA4 MRAP2 ZP2

Column: mmc2.xlsx-mRNA_venn-Ferroptosis_driver
Genes (236): MLLT1 IFNA5 KLF2 PAQR3 ATF4 HMOX1 WIPI2 ACADSB CYBB PHF21A IFNA6 MIB1 SLC39A14 YY1AP1 BACH1 SLC7A11 KRAS CDKN2A SELENOI MDM4 PRKAA1 CDO1 KDM5A ALOX15 IREB2 ATG13 ZEB1 IDO1 BID IFNA8 MTCH1 NCOA4 MAPK1 MAPK8 TF SIRT3 PEX3 USP11 FLT3 NR1D1 LGMN PRKAA2 FBXW7 AQP8 CHAC1 ULK1 ALOX5 MAP3K14 BECN1 AQP5 ALOX12 TBK1 MIOX TRIM26 CYGB TIMM9 FADS2 ATM GLS2 IFNG NRAS ADAM23 METTL14 FAR1 CGAS HMGB1 MYCN KEAP1 ATG5 TAFAZZIN PEX2 SNCA WWTR1 LCE2C IFNA13 AGPS KDM5C CS DUOX2 POR ACSL1 HILPDA LIFR ATP5MC3 EGLN2 DPEP1 SAT1 TNFAIP3 MAPK14 MAP1LC3A ANO6 NOX1 IFNA10 PEX6 RPL8 MAPK3 STING1 SLC25A28 DUOX1 EGR1 DCAF7 FADS1 TGFBR1 CIRBP OSBPL9 TRIM46 TTPA QSOX1 PGD ELAVL1 ULK2 IFNA1 HDDC3 EMC2 PHKG2 IFNA2 GJA1 YTHDC2 INTS2 PANX1 DPP4 SCP2 CHP1 CARS1 NOX4 SMG9 CYB5R1 NDRG1 IL1B IL6 ATG3 AGPAT3 KDM6B GPAT4 ATG4D SLC1A5 IDH1 PEX12 MMD HIF1A LPIN1 NR1D2 ELOVL5 FOXO4 CCDC6 ATF3 SLC38A1 PPARG TOR2A DLD IFNA14 EGFR CPEB1 PTPN6 PIK3CA ACSF2 MFN2 AQP3 CLTRN POM121L12 SLC39A7 TLR4 TRIM21 MIB2 NOX5 ATG7 SIRT1 TSC1 G6PD ACVR1B ABCC1 BRD7 ACSL4 PIEZO1 PTEN LIG3 ALOXE3 PEX10 SOCS1 ATG16L1 WIPI1 GABARAPL1 GABARAPL2 VDAC2 GRIA3 MTDH LPCAT3 ACO1 BAP1 TFRC HRAS SMAD7 IFNA16 CYP4F8 GSK3B SNX4 COX4I2 CFL1 LYRM1 PRKCA GOT1 BRPF1 SNX5 MYB PGRMC1 CD82 EPAS1 TP53 MAP3K11 TFR2 SMPD1 LONP1 KMT2D ALOX15B NOX3 IFNA7 MAPK9 AMN PEBP1 TIMP1 CDCA3 YAP1 IFNA17 IFNA4 USP7 CTSB SLC11A2 TGFB1 MDM2 AEBP2 DDR2 GSTZ1 MICU1 IFNA21 ALOX12B DNAJB6

Column: mmc2.xlsx-mRNA_venn-insert
Genes (9): IFNA7 IFNA14 DPEP1 ACSF2 AQP3 AQP5 MIOX ACADSB TTPA
